Source: Rummagene, which extracts columns of genes from supplementary tables. Genes are given as human symbols even where the study used another organism, and not in the table's order.

Genes (8): NRTN, NGF, GAPDH, MMP1, BDNF, GDNF, S100A4, GFAP
Column: JCLA-36-e24719.nxml--Genes
Caption: Biology. Gene expression was calculated by the 2−ΔΔCt method and normalized to GAPDH. Table **1**  Primers used for qRT‐PCRMMP1BDNFGDNFNGFNRTNS100A4GFAPP75NTRGAPDH

Paper: PMC9701873
